Paper: PMC8481372
Source: Rummagene, which extracts columns of genes from supplementary tables. Genes are given as human symbols even where the study used another organism, and not in the table's order.

Column: Table1.XLSX-CD4-orangered4-Input
Caption: Click here for additional data file
Genes (28): DEFA4 CTSG F2 WDR82 SP1 RNASE3 TSPO ATP1B3 GANAB ALAS2 RAD51 ARID1A IL6R NPRL3 DGKQ HDAC1 MMP3 SLC4A1 INHBB MPO ZNF415 BLVRB CD4 HBB SLC27A2 SLC1A5 YBX3 ESPL1

Column: Table1.XLSX-CD8-Skyblue-Input
Caption: Click here for additional data file
Genes (26): BHMT MPHOSPH6 IRAK1 OAT NF1 ATG14 ACTN4 QPRT XCL1 DEGS1 MOCS3 VAMP5 PLPP1 STK10 LLGL2 PAIP1 ATG13 CD79A ITGAL SRPRA PRKAB1 CHMP1A ATM SLC11A2 UAP1 INPP5F
